Paper: PMC10664689
Source: Rummagene, which extracts columns of genes from supplementary tables. Genes are given as human symbols even where the study used another organism, and not in the table's order.

Column: 12864_2023_9803_MOESM6_ESM.xls-Additional_file_2-Unnamed_3
Caption: data, further underscoring the accuracy of the 50 K chip GWAS results (Additional file **6**)  Additional file 6: Table S3. Genes annotation within 1 Mb surrounding nine significant SNPs identified in GWAS. Description: This file provides the positional information of protein-coding genes within a 1 Mb region surrounding significant SNPs
Genes (58): AAAS ADARB1 AGPAT3 AIRE AMHR2 ATP5MC2 C1QL3 CACNB2 CALCOCO1 CFAP410 CRYAA CSAD DNMT3L EIF4B ESPL1 ITGB7 KRT1 KRT18 KRT3 KRT4 KRT71 KRT72 KRT73 KRT77 KRT78 KRT79 LRRC3 MAP3K12 MYG1 NPFF NSUN6 PCBP2 PDXK PFDN5 PFKL PRR13 PTER PTTG1IP PWP2 RARG RRP1 RRP1B RSU1 SIK1 SLC61A1 SOAT2 SP1 SP7 SPRYD3 SUMO3 TARBP2 TNS2 TRAPPC10 TRPM2 TSPEAR U2AF1 UBE2G2 ZNF740
